Paper: PMC13380559
Gene lists read by software from the paper's tables and supplementary files (Rummagene). Names were converted to human gene symbols, whatever the organism studied; row order is not kept.

Column: 381_2026_7396_MOESM2_ESM.xlsx-appendix_1-Gene
Genes (73): EXTL3, FOXP2, NOTCH1, FGFR2, BMP4, CTNNA1, DCAF13, SI, TRPV4, TGFBR2, ALPL, BBS9, RARA, FBN1, RUNX2, IFT140, ALX4, BMP2, CRACD, PTPN11, NAA25, EFNA4, GLI2, RAB23, ACADM, TBCB, SPRY4, CSF2RB, FGFR3, AXIN1, EDEM1, MAP4K4, RERGL, H2AZ2, RECQL4, MESP1, TENM2, SMAD6, SON, ERF, BMPER, FGF9, RASAL2, MARCO, SPRY1, ADCK1, TMC1, AXIN2, IVD, GPRC5A, HELZ2, DPP10, ASB5, AGAP3, PHEX, THBS1, PRKCE, PDILT, TFAP2B, KYAT3, TWIST1, BRAF, CASK, SLC4A3, NOTCH2, SH3PXD2B, SOX6, KRAS, FGFR1, NME5, CATSPER4, FREM1, COL11A1
